Paper: PMC4274988
Source: Rummagene, which extracts columns of genes from supplementary tables. Genes are given as human symbols even where the study used another organism, and not in the table's order.

Column: fimmu-05-00656.nxml--Distribution
Caption: Purinergic receptors consist of three major families based on their structural and biological properties (2**1**)  Characteristics of purinergic receptors [Modified from Ref. (15, 29, 32, 33)]P2Y1P2Y2P2Y4P2Y6P2Y11P2Y12P2Y13P2Y14P2X1P2X2P2X3P2X4P2X5P2X6P2X7A1A2aA2bA3
Genes (14): P2RX1 P2RX2 P2RX3 P2RX4 P2RX5 P2RX6 P2RX7 P2RY1 P2RY12 P2RY13 P2RY14 P2RY2 P2RY4 P2RY6
